Paper: PMC7824226
Gene lists read by software from the paper's tables and supplementary files (Rummagene). Names were converted to human gene symbols, whatever the organism studied; row order is not kept.

Column: cells-10-00024.nxml--Antigen
Caption: into 4-µm thick coronal sections using a cryostat [14]. The primary antibodies listed in **Table 1**  Primary Antibodies used in this studyCD11bCD68CD163EGFRpEGFRFNGFAPIba1Ki67
Genes (5): CD68, FN1, CD163, EGFR, GFAP
